Source: Rummagene, which extracts columns of genes from supplementary tables. Genes are given as human symbols even where the study used another organism, and not in the table's order.

Genes (374): ETV4, PPARG, TFAP2A, CEBPG, ARNT, NR0B1, IRF1, MEIS2, MAZ, ONECUT1, HHEX, SMAD7, ATF1, NR1H3, MNT, NKX2-1, TF, ZNF740, BCL6, DNMT1, MEF2D, EN1, NFYA, E2F3, BACH2, PITX2, RORC, FOXJ2, BMAL2, ELF3, RORA, GATA6, KAT6A, ERG, RUNX3, STAT2, KDM5B, TAL1, MEF2A, CUX1, TWIST2, TFDP1, HEY1, ELF2, GATA1, NEUROG3, CDX1, IRF2, RREB1, MYF6, FOSL1, GRHL2, FOXA3, POU2F3, TCF7L2, POU3F2, NCOR1, STAT6, FOXP1, NR3C1, HOXC8, E4F1, MEF2C, HMGA1, PBX1, LYL1, RUNX1, ZNF143, NR2F2, PBX3, MYOG, PAX6, CEBPA, STAT4, E2F6, KLF5, HIF1A, ATF3, HOXA5, GLI1, SATB1, PAX5, POU3F1, MTA1, RXRA, FOXP3, FOXO4, ZNF202, NR1H2, ESRRA, POU2F2, NRL, MAF, IRF4, MYBL2, FOXD3, E2F7, GFI1, E2F1, PLAGL1, KLF4, MAX, ONECUT2, HEY2, FOXA1, POU4F2, IRF3, BMAL1, HLF, ZIC2, HNF4G, ELK1, RARB, BHLHE40, TBX2, REL, CREM, KLF11, PURA, RFXANK, CEBPE, TFCP2, USF2, SALL4, TWIST1, MZF1, ZNF224, SREBF1, MXI1, USF1, REST, PAX8, CLOCK, HNF1B, KLF15, SMAD3, KMT2A, MAFB, ZNF384, SMAD4, MAFG, PBX2, EGR2, IRF9, ESR2, MBD1, BCL3, EHF, DDIT3, RUNX2, TBP, ZEB2, NR1H4, TP63, LHX4, THRA, MSC, PITX1, HOPX, CREB3L1, IRF8, NANOG, PLAG1, SP100, PAX1, PAX4, MAFA, HOXA11, NR3C2, NFE2L1, JUN, ATF4, SOX10, RARG, NFKB2, E2F4, INSM1, FOXM1, ZFHX3, HOXD9, TFAP2C, ZNF148, MAFF, STAT5B, ARID3A, PAX2, SPIB, ERF, RELA, ELK4, TFAP4, NFATC2, ATF2, EPAS1, STAT1, GFI1B, LHX3, JUND, FOXL2, NEUROD1, NFATC1, STAT3, SRF, E2F2, SP4, RFX5, MYOD1, FOS, OTX2, BACH1, PRDM14, TBX5, STAT5A, NR2C2, SREBF2, GATA3, TRPS1, MYCN, NFIL3, ZBTB17, SMAD2, CREB3, TP73, CTCF, SP2, NFYB, NR1D1, HOXB13, TP53, NFIC, GLI2, THAP1, SOX2, SOX4, ATF6, FOXP2, NFE2L2, THAP11, CEBPD, TCF4, TBX21, FOSL2, SMAD5, HOXC11, EGR1, LRRFIP1, PRDM1, AR, ZNF267, SPDEF, RFX1, PAX3, NR2F6, ZBTB33, MAFK, PKNOX1, MYB, FLI1, NR2E1, ASCL1, GLI3, FOXA2, TCFL5, MEF2B, NRF1, ID3, NR4A1, ZNF382, PDX1, ATF5, HBP1, SOX9, SP1, NR1I3, PGR, ZNF274, RARA, YY1, ZEB1, NFE2, GATA4, SOX8, POU2F1, HIC1, WT1, TCF3, SP3, ETS2, RBPJ, HOXB7, ZIC1, CEBPB, KLF1, NFAT5, IRF7, ELF1, LEF1, KLF2, KLF6, BATF, FOXO1, SMAD1, PPARD, SPI1, HES1, ESR1, AHR, NR2F1, SIX2, HOXA10, MXD4, ATOH1, HNF4A, TSC22D3, NR5A2, CDX2, ETS1, TEAD1, RELB, MITF, ARID1A, SOX13, HOXA4, EBF1, ZNF263, TAF1, NFKB1, EGR3, YBX1, KLF10, MXD1, NFIA, RFXAP, GABPA, ETV3, KLF12, FOXO3, ELK3, VDR, ZBTB7A, NKX2-5, TCF7, IRF5, GATA2, HSF1, TLX1, SNAI2, SOX6, HSF2, CREB1, MTA3, NPAS2, PROX1, JUNB, NFKBIA, FOXF1, NR1I2, HMBOX1, SNAI1, E2F5, POU5F1, HNF1A, PPARA, NR0B2, THRB, POU1F1, NR5A1, HOXD3, E2F8, TEAD2, MYBL1, TCF12, MYC, TFAP2B
Column: mmc1.xlsx-Sheet1-Table_S1_The_relationship_between_TF_and_Targets

Paper: PMC11873659
